Paper: PMC11374027
Source: Rummagene, which extracts columns of genes from supplementary tables. Genes are given as human symbols even where the study used another organism, and not in the table's order.

Column: vbae127_supplementary_data.xls-Table_S4-gene_id
Genes (1749): DLEU7 ERBB3 RNH1 RRM2B LRGUK TGFB2 ITGA8 GNL3 CCDC3 LRP1B SEC14L6 ATP2B2 SEPTIN9 CDH12 FAM178B CHPF2 APOH MXRA8 ARHGAP24 XKRX TAS2R13 TNFRSF21 ZNF584 AP2A1 SLC17A4 KCNJ13 ARSB UNC5CL ADORA1 HAP1 SPTLC1 ASIC3 INKA2 CWC27 STARD3 CCDC91 ZFP36 ICOSLG SLC22A11 FYB1 RAB39B LONP2 ARHGAP28 SYT16 TRANK1 PHLDB2 ZNF446 EMX1 HMMR SCFD2 IQGAP3 NAA50 SEC31B ID3 ABCA12 ADGRL3 EYA1 RASAL1 INPP4A C1orf21 RECQL4 IGFBP1 IGDCC3 GPR146 CHCHD3 BICRAL SMIM15 ALPG CYP3A5 BMP1 CCDC146 STS CDC42EP3 PRG2 PCDH10 SIPA1L1 MAPT RCC1 MDM2 ADGRV1 SREBF2 RNF32 ADAM19 STON1-GTF2A1L TMTC1 NRF1 PCGF2 GALNT12 PDE4D TBX10 RGL2 ZCCHC24 NECTIN1 KIAA1328 RAB37 SPSB4 KCNT2 R3HDM2 CRADD BCKDHB FHIP2B EGR1 EPHA2 MAP4K2 ALPK1 HNRNPC SPATA6L NUCLEOLIN SYS1 MAN1A2 LGR5 CYP19A1 SAMD4B WSB1 LYPD6 LNX2 THRB CARD11 GNAZ BCKDHA MAU2 RPS10-NUDT3 ATXN2L SRPK3 SLC38A12 BNC2 HNRNPH3 PTPRD CREB5 PUM3 SH3BGRL POLH ESAM EML6 ELOVL7 RHBDF2 NAT10 TTYH3 INHBE ZNF581 DNAJC6 MAPKAPK2 RRM2 SOX5 ZFYVE28 IL17RD INTS9 GLDN GJB7 DISC1 LYAR PRPF8 PRR11 RGS7 SEPTIN11 SLC25A21 FIBCD1 DNAH2 SNTB1 PLEK2 SLC5A12 GSPT1 PIDD1 OLFM2 HMCN1 TXNIP TMEM265 EVL LMBR1L CDKN1C NFIA TXLNA PBX3 EXOC6 CLCF1 CORO6 UQCRB AFF3 SLC4A5 PDE11A RBM20 SIPA1L3 PRODH CERS6 FOXN3 GMDS ADAM22 GGT1 IGF1R CMTM8 KIF26B PCSK6 PSAP WNT2B ADAM11 ADGRB3 MAST2 ABAT UGT2B10 DAP TBC1D24 ERF RPL31 STXBP4 CFDP1 ITGA3 PPL NRSN2 ST6GAL1 AKR1C2 LEPR LPCAT1 CABYR PDE1B CHST9 GAL3ST4 FNDC3B SLC4A4 LAMC1 EFCAB12 TMEM259 DISP1 NDST4 ST6GALNAC3 MSX2 BCL9L MTMR11 ZNF703 EEFSEC RAD50 CSF3R TSPAN5 EEF1D MUC13 CPED1 PPP2R5C DPP10 DGKH SKAP2 ARNT2 TPRA1 SLC28A1 SRF GTF3C4 ST6GALNAC2 CHD9NB PTK7 CSTPP1 EXOC4 FOSL1 TAGLN GALNT10 ROR1 TTC7B TRIM8 TGIF2-RAB5IF NTN1 TREM2 IL15 DST OTOA COA7 MMP15 DRC8 BMS1 MBD6 DCTN4 AHCYL2 SF3B4 SLC27A2 EHMT2 MYO9B UCHL5 TBC1D5 TONSL CHI3L1 NIBAN1 OLA1 SSBP2 SEC24D DYNLT1 COL4A5 PRKCB ARHGAP33 INPP5A THNSL1 FARP1 RAB40B LRBA INPP4B JUN PGBD5 SFPQ TSPAN9 TAFA2 ADAMTS1 SULF1 RUSC2 NBEAL2 EXD3 CACNG4 PER3 GGCT NMUR2 CACNA1H UNK FAM171A1 DUSP5 DCHS2 OSBPL5 FLCN CALU GREB1L XAGE1B DIAPH2 FER PRR4 SHANK2 RSU1 ZSWIM6 PIP4P2 RNF157 RRP15 BAZ2B MSI2 RRP12 SYTL5 RNGTT TTLL3 VPS35L CCR7 DAG1 SAXO4 BTRC TNFRSF12A SPIDR SACK1H PALLD TPM1 SDCCAG8 PROS1 FLRT3 FZR1 ATP11C CEACAM19 CHRM3 MTSS2 NPNT PCDHGC3 TKTL1 FOXO6 TMPO CDC20 ADM5 PTPRU CALB1 IGSF1 LRRC73 CLEC16A SARNP CDRT4 SLC6A9 AKR1C1 ELK3 CYP2S1 RALGDS STRBP CDK6 LDLRAD4 NXF2 GAS1 GGT5 LAMA3 FSTL1 CMSS1 TEX14 GDPD5 SFN CYP2E1 PKP4 FURIN NDUFAF2 HSPB8 ITGA5 ZNF768 ID2 RASA3 PACSIN1 SLC16A2 TAS2R20 ENO2 KCNJ11 COMMD10 TRPM4 PDE9A IP6K1 CCDC138 LEO1 CBLL1 RASSF5 GLG1 BNIP3 TXLNG ANO9 GAL3ST2 YTHDF1 SELENOP CLDN15 TSKU NOL4L HCFC1 DUSP1 GNB1L ACER2 PTPN9 MLXIPL MIPOL1 CNTNAP1 RCL1 CIZ1 YES1 ANKRD29 CENPI CAPRIN1 PECR PAK4 SLC38A7 ZNF33B TNS4 BAZ1A IQCN AK4 SMG5 GLMP SPARC ATOH1 SCUBE1 TOP3B TENM4 PRRC2A TMEM178B ADRM1 ICAM1 DICER1 SLC30A3 LYN COL1A1 SLC7A7 NT5C2 PPDPF PDGFD PROSER2 RPLP0 PRKACB KANK2 CCDC82 ZNF205 ARID1B STX1A PITPNM1 MIF SZT2 ABCF2 RBM38 MID1 MST1 TMEM263 PCNA PRKCA PYCR1 ADGRL2 SPAG4 BLNK GUF1 MBNL3 SLC39A10 MLLT3 RPL12 TANC1 MTFR1L EGFL7 NBDY DSC3 PRMT2IP NEMF LRP8 GABRB3 ATG2A ANKMY2 TMED7-TICAM2 KAZN DOCK3 AKAP6 ZNF385C ANK3 SLCO4A1 FXYD6 KPNB1 PSD3 COL4A6 HDAC9 CALML4 AIG1 FANCL RAPGEF3 FLT4 GABBR1 FOCAD LYRM4 SLC1A1 WDR27 FZD4 AQP1 DNAJB5 GRID2IP AP3B1 OPHN1 WDR43 SKP2 FLNB SHLD2 ADGRL1 C4orf33 LAMP3 JADE2 UBTD2 ROBO2 SLC29A4 DDX10 GNG7 AGMO AMIGO1 FADS2 CSRP2 RUSF1 CIC DPP7 SLC30A1 DDX5 DDR1 WDR35 ADARB1 CPAMD8 ZNF608 LRP10 AIF1L CDC42BPG CAMKMT ANXA2 EGFLAM FERMT1 LBH PTP4A3 ADCY1 NEDD1 ATP6V0D1 RBFOX2 FAM78A NUDT3 PDCD10 ARHGEF4 ACVRL1 CEP290 IGF2BP2 KCNH3 ATXN1 GCC2 SLC2A3 KLF6 CUX2 ULK1 FAR2 VPS53 APLNR PBX1 HS6ST2 ZNF438 JAG1 MGRN1 BCAR1 STOML1 HLCS PRKAB1 ZNF518B RXRB PAG1 PLEKHM2 PLCE1 SLC22A23 NAGPA HYCC1 ASPH COMP RIMKLA UBE2E2 MFAP3L PTAFR SH3D19 TMEM273 CGA DACT3 SASH1 CLSTN3 LDB2 VAC14 ANKRD52 TSC22D1 LPCAT4 NCOA5 LDLRAD1 SCG3 RCSD1 OPLAH KLF15 MAPKAP1 COL25A1 UBASH3B HMOX1 UACA SOBP C1QTNF3 PRDM16 FUS BCAS3 TEC CXCL8 UQCC1 ARHGEF16 CAPZB ARID3C SYNGAP1 GPR83 SCAMP5 EPAS1 SPAG9 SDC2 RBM12 ALCAM ATP10D CAMK1D POLR3G ZMIZ2 PAQR8 CD2AP RTL10 CTSA ZRANB3 SORBS1 BMPR2 ZNF425 TBL1X SLIT2 THRA ASIC1 GNAL ZNF664 NPTX1 CSRNP3 SAMD11 DPYSL5 ATOH8 KIFC3 LCLAT1 HOOK3 RAB10 FGFR1 CMTM3 PRSS8 NID1 LARGE1 GXYLT1 ARAP3 ASS1 PRLR THSD4 DRP2 NPM1 WDR89 TNFSF4 PCIF1 DPYD TMEM266 HOXA2 ELOVL6 FTO NECTIN2 ANKRD37 SRPK2 NRP1 JMJD1C SLCO5A1 SMN2 FAM162A GNGT1 ACSL4 RAP1GAP R3HDM1 MINDY4 SLC1A2 ZNF254 RAP1GDS1 SYNPO TUBB2B QARS1 CELSR1 WDR54 ADK RORB FAM219A GLIS2 PLCB1 PGM1 MEGF11 NKX1-2 ANO6 LTBP1 HNF4G FBXO6 MKNK2 HSD17B12 PLAC8 RSRC1 FCHSD1 PITPNM2 NFATC4 PPP3CA DDX21 INSIG2 FYN FAM114A2 VTI1A S100A11 MCU UNC5B ELF3 TTC28 FXYD6-FXYD2 FAT4 MAPK1IP1L MLLT6 TAC3 EPHA6 PFKFB4 PPM1L GRID1 RBPMS2 PCBP2 PMFBP1 KCNB2 PIP5K1C PLOD2 CPE PTPN3 RAI14 RTL8C PUS7 ROBO1 MYBBP1A HDAC4 PRKD1 ERLIN1 PRPF19 ZNF92 CTSZ GLS TOMM34 COL5A1 CLBA1 MYBPH RIPOR1 CTC1 SLC7A2 ZNRF1 CPNE1 HIGD2A IER5L BCKDK STX8 CFAP263 MTHFD1L GPR3 LRP1 NSRP1 EIF3A CNTN1 CENPM ZNF385B TNIP3 ARHGAP42 OXTR SHISA4 SYP MX2 KLK6 SRRM3 CACNA1C INPPL1 SLFN5 NEURL3 CCN2 SCN2A NLE1 VAV2 ACSF2 DNAJB2 PARD3B NCAM1 COQ8A SAMD4A KIRREL1 TECTA HS3ST5 DOK3 PDIA4 PDSS2 G6PC1 RAI1 PRKG1 SDC3 OSBP2 EPHA4 SMTNL2 LOC400499 HSDL2 RNASE1 GPC5 ITGA10 MAPK11 ZNF536 KIAA1217 TSPAN18 DNAJC21 TEAD2 FHIT EPHA7 PIGT MMP16 PI15 FUT1 ATOSB BACH2 A4GALT FLNA PRSS23 RASGRF2 CFAP54 SMOC1 NOTUM CUX1 DPF2 DOCK9 CHST8 SNTB2 MXD3 SYT11 ZNF449 TROAP DOC2A HOXB5 LMOD1 NGFR MAK LRRC41 ZNF385A AGTR1 ARHGAP4 ZNF512 TIAM1 NME1 MAP3K12 ST7 ACSL3 TENM3 TTLL1 CLSPN BACE2 IL16 BRSK1 CTDSPL IMMP2L ATXN7L2 MPPED1 CAAP1 APEX1 FAM169A INPP5D NRDC AP1S2 SAE1 WFIKKN2 RBBP8NL KLF12 APOBEC3H FBRS FDXR SKA3 TOM1L2 DTX4 NOP14 LUC7L2 NR1I3 DENND1A ZCCHC7 TM9SF4 EFNA5 ERBIN LRRTM4 TGM4 LDLR ABCA2 GPR183 MED12L CA3 RAD51B PSTPIP2 BTG2 LRCH4 HIPK2 PEX14 TSPAN7 SOX9 ZNF587 PIP5KL1 TBC1D16 THOC2 PARD3 RPRM CLCN5 NRCAM EPHA3 PCDH1 ADAM8 GAREM2 RBM33 DDAH1 NOL9 ATN1 SH3RF3 HES1 EYA4 EXT1 TMCC1 SMPD4 ANKRD1 CTSB PTPRS ARHGAP26 ADRA2C PTCHD4 RAB31 GBP2 MAST4 PCNP CCDC13 ANGPTL1 TTLL11 CGNL1 FAM184A UBLCP1 CADM1 ADAMTS3 PRRT2 GLIS1 RBM14 FRAS1 FOXP4 LAMA5 CUL7 PLXDC2 CAPN5 RHBDD2 ARRDC4 NINJ1 TMEM94 MAN2B2 JADE3 NR4A1 SLIT3 AEN ZFTRAF1 SBF2 COG5 LGALS9 SAMD1 SLC12A7 TSHZ2 MICALL2 REDIC1 ZFPM2 CAP2 XXYLT1 AFF2 RGS3 MAP4 KCTD6 ACTA2 SLC38A4 MSI1 PACS1 CPNE8 CMIP SLC44A2 NXN CASK KIF2A ZNF704 ULBP1 ACSM2B RTN4 LGALS1 APP SUGCT EMILIN2 CCND2 CDK9 UNC13A HSPG2 CFAP53 LCORL GDA ZNF497 NLGN1 EXOC6B PLOD3 CAMTA2 SLC25A6 ADAMTS6 ATF6B TOMM70 MYO7A SULT2A1 EPHB2 SGF29 IQCH CNOT8 PKNOX2 AKAP12 FRY RTN4RL2 RGS5 NR6A1 RABGAP1L AGPAT1 PGAP6 XYLT1 SHMT2 TPCN1 FGFBP2 MRTFA MBD3 PXDN ACD DDX17 MIB1 RNF125 ARHGAP8 CISD1 CYP2C18 PRTG PIP4K2C CFAP92 MAN1C1 MTA2 PLEKHG2 LIN52 MACROD1 IL11 TENT5C NOTCH3 COL2A1 KIF12 ADAMTS2 GOLGA4 GLI3 CHD9 SPTSSA TICAM2 MANF UBC DYM WBP2 ANTXR2 KREMEN1 REEP2 SERPINH1 NUCB2 SLC12A3 TFR2 UST MAN2A2 PDZD2 SLC35A4 FAM13A DCHS1 ANXA1 PIEZO2 FBXO46 CYP4F3 TRIM6 COL18A1 ABI3BP CENPP WIPF1 LDB1 HSF1 LTV1 NUDCD1 PLCL1 TEX15 ARL15 TMEM117 CACNB2 HTR1D OPN3 ENOX1 DUSP8 CCND3 EPB42 MRPS23 AMBN FAXDC2 PTPRF ALB TNNT1 DOCK6 CRTC3 CYP4V2 PLEKHN1 ENPP5 SSH2 XCL1 MAD2L1 SOD3 RAB3IL1 CDC42BPA MPZ PEPD ONECUT2 SLC2A13 RAP1B NBAS ATP8B3 BTBD19 RAB7A PRTFDC1 TNNI3 MRTFB JUNB DNAI3 ZNF777 PLCD3 PRR5-ARHGAP8 MTIF2 ZYX ZSWIM8 BMERB1 DENND5A KMT2C STUM ALAS2 UCKL1 TMEM38B PTPRN2 IPO7 SLC48A1 NBEA AKT3 IGFBP4 MGST3 NHEJ1 KIF27 DNAJB4 ARHGAP18 JAG2 APOM ASTN1 MAML2 CACNA2D3 SETBP1 FBXL20 TBC1D9 TRIM26 PDZK1 SDK1 PI4K2B RALGPS1 RUNX1T1 EPHA5 CLCN7 L1CAM NUPR1 AP3S1 DIP2C TFCP2L1 SUB1 STARD13 BAG1 DALRD3 SMARCA1 HAGHL ACOT7 PFKP MIIP SLC2A1 SMLR1 HGSNAT AFG2A CFAP97 CLSTN1 TLE2 ATF7-NPFF PCSK9 RCN2 PLCB4 CIT B4GALNT1 SCART1 FUT8 ZNF710 SH3GL3 SEPTIN4 ZNF106 MAGI1 TBCD CC2D2A ADAMTS9 SLC4A1 RAB15 ENOX2 PTPRC C1GALT1 SPATA18 NACC1 SUCLA2 PDLIM7 KLHL29 PPM1E KCNQ5 NOVA1 CRPPA RUNDC3A ARHGEF10 PRMT1 RANBP2 ARAF TBCA FOXA1 FAF1 ATF5 EIF4G2 PTPRH NOTCH1 RIN2 UBXN1 TVP23C-CDRT4 SPRY4 ATF3 MSH4 TIMP2 MRC2 PCDH9 ANK1 THUMPD3 ARB2A PTPRM AGAP1 CDH23 FRMPD2 ADH4 CRIP2 ASRGL1 MYO1D MAPK15 ERGIC1 CLYBL XPO5 KLHL2 ZDHHC11 ZFP36L1 POLA1 AK7 SESN2 UBAC2 NGEF IFITM3 DEPP1 CDAN1 PTPRK ZNF488 MYT1 FAXC RFX3 PCOLCE GLI2 COL4A2 SEMA3A HR IQGAP2 GRK5 MAGED2 SLC4A7 RBM43 ATP13A1 ANXA13 MAPK8IP3 RASGRP1 BICC1 CLEC2D TOP1 PLIN4 TRAK1 MAOA RNPC3 ROGDI ARFGAP1 GLUD1 ARL4A SPRR2F IQCE TM7SF2 MRPL1 KMT2D IL23A MPHOSPH10 DPF3 DOCK11 NCOA3 RPS23 RHOQ WNT4 CPS1 SLIT1 MAPKBP1 EEIG1 MAPK13 MYADM CAV3 EOMES PTPRA MAPRE3 GNAQ COL17A1 ADCY3 MAL2 CYP4F2 UNC5C ERC1 H2AC8 RPF2 GPX3 UTRN ACTA1 MICU1 QTMAN OBSCN SCD5 PLAT SMYD3 ZBTB8A PRKCE HS3ST3A1 ZNF280C PAM COMMD1 PITPNC1 PRKAR2B ERP44 ALDH4A1 GALNT16 SLC39A11 HEYL CADPS2 B4GALNT3 MCF2L DNAJC4 ZHX2 GREM2 PTP4A2 RPS6KA2 SP6 GRHL3 ABHD2 SSB GRIP1 ZNHIT1 TBC1D4 NCAM2 GSDMB SOX6 GRAMD1A BCORL1 CYB5D1 PDXK SMPD3 NCOR2 CCSER1 GNPNAT1 UNC5A PCSK5 CCDC177 TCIRG1 NAV2 ZC3H12B PEMT MED12 CCDC24 MBD5 CNNM2 VIPAS39 FAM241A FRA10AC1 APOC1 RPAP2 TARBP2 ZNF687 TENM1 MT1M ENTREP2 RTN3 LOC122455342 SLC38A2 FOXP2 DDX1 FAM204A NRXN3 SRGAP1 ABHD4 DIAPH3 PIGL FAM167A TAS2R50 ZNF470 ATRX TMUB2 ITPR2 CRACR2B HMGB3 SLC35F1 DNM3 NFASC SNTG2 RHOB LRPPRC ARHGAP31 MLYCD PHPT1 MEPCE SMIM38 GGA3 H3-3A PTPRG PLXND1 PACRG PTK2 DTNB RAB27B DTNA POLR2A SOX4 PRR36 LOC102723996 SIGIRR EDNRB CCDC80 NECTIN4 ATG16L2 FOXC1 SNRPD1 VWF GPR176 HIBADH BEX2 UNC13C NT5DC1 RPS6KA3 MCCC1 GPHN ANKMY1 GPC6 CMPK1 DOK6 UBE2V2 FIGN CFAP77 ZDHHC12 TGFB1 PHLDA3 HERC6 CRACD MLLT11 INPP5E LIF ZBTB20 PRPF40B AHRR FOXA3 SGSH SORBS3 KCNQ1 WNT11 IL27RA EIF6 VPS45 ASIC4 CPXM1 LRRFIP1 FSD1 DOCK1 RHPN1 EI24 LZIC SORCS1 RGS17 SEPTIN7 SLC20A2 TGM2 RNF150 PSPC1 SNAI1 RBM17 DIP2A POLR3C RASGEF1C SNAI3 ZG16B RAB36 COLEC12 HMGA2 CDK19 ZRANB2 CACNB4 SKIL VIM ATXN7L1 NUTM2A MEF2C ZDHHC14 DHRS2 RASAL2 RBMS3 PPFIA2 P2RX4 CTIF TAGLN2 NHS COL26A1 KLC3 MOXD1 KIAA1549L LTBP4 TP53 FMR1 SLC25A10 FOXO1 GPC3 TRAPPC1 TMOD2 DOCK4 CACNA2D2 TMEM222 MAPK10 LRP5 SH3PXD2A MRFAP1L1 PRMT5 SELENON ERCC2 KLF7 FAM193B CLMP COL13A1 POFUT1 ARK2C MIDN UAP1 UBE2H SVIL IL21R COLQ RHBDF1 HMGA1 CACNA2D1 RPL18A LIN28B NKD1 SHC2 SPOCK3 SMAD7 HDAC5 SUPT3H CNN1 KANK1 SP2 HBEGF PPP2R2C SLC16A10 PLXNB3 CDKAL1 ABR ACTN4 GBE1 MINK1 PIEZO1 FAM114A1 RPGRIP1L XRCC4 ADNP STOX1 ERMAP NCOA4 PHKB FOXH1 PIP4K2A ATE1 GPATCH2 RNF19B ACACA PUS10 CRTC1 PACSIN2 IRF9 CHCHD7 NFIX MYRF PXN KRT8 TMC4 TNFRSF13C CABCOCO1 SLC16A7 PODXL SUCLG2 CEACAM1 VPS13B ANK2 ACTG1 TBCK BCL11A MYH14 RNF217 HK2 GPM6B TIMP1 LOX HPCAL1 KLF10 TMEM272 HOXC5 DNAH3 STAB1 GSTA1 MEIS1 TUBA1A KIF5C ZNF648 PTCH2 SALL4 FMNL2 IVNS1ABP CCDC47 ARG1 ABTB3 THEM6 CLPTM1 LPP ATXN10 MAPK4 HAL LRP12 PLAU INSR VAPB PEAK1 SEMA7A NR2F1 ETFDH SEPTIN12 C9orf85 PLEKHM3 ZBTB37 MRPL49 PRKD2 ABCA3 IFT27 CYFIP2 ABITRAM SCAMP4 ZBTB4 HS2ST1 SAP25 SDK2 APOBEC3C RPL3 GPR20 PHF21B EGFR IRAK2 CEP55 POU5F2 PPARD N4BP3 COL12A1 LHPP FBN1 ARHGAP23 LOXL2 AKNA NEBL CHRM4 PLK3 WIZ DAPK1 CCN1 SEMA3C NUP210 TIMP3 BCO2 BMPR1B NCMAP PRR5 ZCCHC12 TCF7 ATP2A1 PPARG SERPINI1 CDH24 CSF1 TSTD2 FKBP10 PLLP FNDC5 NLGN4Y YAP1 ZNF467 ALDH2 TMTC2 ATP2A3 PLEKHH3 KIF6 AHI1 BMF IARS1 PRR14 ZNF423 ADD3 DACH1 BSCL2 DENND6B CHSY3

Column: vbae127_supplementary_data.xls-Table_S4-symbol
Genes (1751): IQGAP3 SMARCA1 CHST8 HDAC9 ARHGAP28 ZMIZ2 SCN2A CLDN15 TBCA HGSNAT MYO9B FRA10AC1 ACTA2 ZNRF1 CALML4 TSTD2 CYB5D1 MBD5 RPL12 FAM193B EPHA3 TUBA1A DRC8 QTMAN PLEKHM3 YES1 TRIM6 R3HDM2 KIAA1217 FUT8 PMFBP1 ZNF449 NFIX LRRTM4 BNIP3 CDH24 NCAM1 RAB10 NBEAL2 SCD5 KIF5C PIP5KL1 GPX3 ENPP5 PLCB4 ADH4 P2RX4 HIPK2 NR6A1 ZNF710 FHIT SNTG2 LDLR SALL4 EPHB2 SLC20A2 B4GALNT3 TRIM26 NKX1-2 SEC31B TECTA LGR5 TMTC1 SAE1 RUNDC3A GGA3 NFASC NT5DC1 MSI2 H2AC8 ANK1 KCNQ5 EOMES WDR89 RNF32 UCHL5 SDK2 PAK4 ABITRAM NLGN1 COMP MAPK10 CXCL8 ROBO2 SESN2 FOXN3 GRIP1 FOXC1 KCNJ13 ZBTB8A DDX17 CELSR1 OSBP2 BMF GPR176 ATP2B2 ALB GPC3 BAZ1A ERC1 TMEM272 NLE1 SEPTIN7 KIF12 HLCS RRM2 IVNS1ABP OBSCN RPS6KA3 MAN1A2 CTC1 SASH1 SOX6 RNF19B ZFTRAF1 ZFP36 KCTD6 TENM4 RPS10-NUDT3 MAU2 EML6 BAZ2B TICAM2 GNL3 KIAA1549L PTPRC SH3D19 CPXM1 CAMTA2 CPED1 CYP4F3 RRP15 THSD4 SEPTIN9 ALPG RPL3 LRP1B TBX10 DDAH1 HNRNPH3 GLMP RAD51B ESAM PRTG PODXL CLBA1 MBD3 EXD3 HYCC1 SLC22A11 CUX2 FHIP2B KIF6 REDIC1 ID2 LDLRAD4 FANCL PHF21B DOCK6 HS2ST1 RHOB EEIG1 FTO DOCK11 XPO5 SLC29A4 NCOA4 DST GUF1 TAS2R13 PRSS23 PDE9A DOCK3 SF3B4 ATF5 ATE1 SERPINH1 MAPKAP1 UAP1 ADORA1 PDIA4 KREMEN1 FAF1 ICOSLG CHST9 IP6K1 NACC1 CHD9NB UACA XRCC4 EGFL7 PRLR RNF150 JUNB FAM78A ATP6V0D1 PCDHGC3 COQ8A PXN UBAC2 FOXP4 SAP25 MED12L INPP5D ST6GAL1 PLEK2 PCIF1 RHBDF2 GSDMB RPRM ADAM19 CYP4F2 PCDH10 DPP7 CMPK1 SRGAP1 TMED7-TICAM2 ICAM1 CDK6 EMX1 DYNLT1 DUSP5 NRXN3 EPHA5 CIT THNSL1 TRPM4 CLCN5 FOXO6 LYAR VAV2 PDLIM7 CASK FAM114A1 ZNF385B PKP4 CSTPP1 ATOH8 MFAP3L SPTSSA HOXC5 RASAL2 RBM17 C1orf21 MAPKBP1 DISP1 MPPED1 MXRA8 TENM1 CHSY3 SLIT3 FKBP10 S100A11 CAV3 EEFSEC TTC28 SPAG9 MAPK8IP3 SSBP2 HSPB8 TMUB2 PIEZO2 PECR NLGN4Y CERS6 MAGED2 NXN TNS4 ENOX1 SLIT1 NT5C2 THOC2 CIC LAMA3 SEC14L6 GPR3 SMIM15 ZNF33B UBTD2 COL1A1 TTYH3 ARID3C AHCYL2 TIMP2 CTSZ DNAJC4 MGST3 CCN2 BCKDHA RAB7A SDC3 PI15 CMTM8 ARID1B SPARC PUS10 DRP2 CSRNP3 TMEM38B TAGLN VIPAS39 DYM SLC2A1 CLYBL SSH2 SNAI3 RAP1GDS1 CFAP263 CNTNAP1 SOX4 FADS2 MINDY4 TOM1L2 ADCY1 RAB15 ARHGAP8 ROBO1 SKP2 SUCLG2 UBC ARHGAP42 NOVA1 ZNF438 CFAP77 FIBCD1 CTSA RFX3 STUM PRDM16 HEYL BCAR1 ARHGEF16 RTL8C DDX5 PTP4A2 DDR1 INSIG2 PPARG NUDCD1 INTS9 WNT2B ATOH1 TOMM70 KCNQ1 ANGPTL1 IQGAP2 FLNA COL13A1 ZNF608 CISD1 ST6GALNAC3 ATN1 CUL7 DDX1 FLT4 KANK2 TSC22D1 SOD3 QARS1 FAT4 ZHX2 NFATC4 NEDD1 TLE2 PLK3 ARHGAP33 WNT11 TXNIP PDE4D CYFIP2 SPATA6L TM9SF4 DOC2A ZNF664 ZNF648 APEX1 ZFPM2 MDM2 AP1S2 KLHL2 RBMS3 ARHGEF4 SAMD11 MRC2 WBP2 CPS1 H3-3A PTP4A3 FARP1 GLUD1 APLNR FOSL1 HIGD2A PCGF2 IQCN JMJD1C DICER1 TNFRSF13C NRDC CDC42EP3 CHPF2 OLFM2 NOL9 MINK1 OPN3 LHPP ERP44 CACNA1H NRP1 ZNF687 GRAMD1A GLS RPL18A ASIC1 CTIF GRHL3 TXLNA NBDY ACD ATP11C SLC22A23 SLC48A1 CDC42BPA PPL KIAA1328 NUCB2 CYP2C18 SEMA3A SMLR1 GNAL SYNGAP1 SMTNL2 SLC38A7 ZNF385C SHMT2 HS6ST2 MUC13 GAS1 AP3S1 IFITM3 PIGL MYO7A SLC35A4 PXDN DUSP8 CIZ1 IFT27 CLCF1 ARFGAP1 LRP1 EGFR NMUR2 MIPOL1 AKAP6 CDH23 NECTIN1 ASIC3 MLXIPL ATP13A1 MAPKAPK2 TOP1 KANK1 ASPH GGCT KIRREL1 CA3 PRKCE FBXO6 CHCHD7 MAL2 ADGRL3 DALRD3 ADNP ZYX MEF2C ZNF584 B4GALNT1 FBXL20 RANBP2 NPEPL1 RBM33 XAGE1B HES1 TRANK1 NEURL3 JADE2 PRKD2 SLFN5 PIP4K2C FRMPD2 UQCC1 CMTM3 C1QTNF3 ZRANB3 CAAP1 SOX5 ERLIN1 NEBL GLIS2 KLHL29 MYBPH APOBEC3C ARHGAP26 SDC2 ASIC4 SOBP SCFD2 PAG1 SLC4A4 WDR27 BEX2 RTN4 SULT2A1 MAPRE3 DNAJB5 CARD11 EFCAB12 EXT1 SLC16A7 CUX1 TAS2R20 TSPAN18 ATRX KCNJ11 AKNA MSI1 NCAM2 COL5A1 CPNE8 ANO9 KLF6 RGS3 GGT5 EHMT2 RBM20 HBEGF PIP5K1C ANK2 ARL17A SIPA1L3 TSPAN7 GMDS ZNF446 FAM184A EGR1 PLXND1 SELENON FRAS1 TM7SF2 UNC5A TREM2 MID1 SNTB1 TSHZ2 FUT1 ENOX2 ACVRL1 SLC4A1 IQCH PLOD2 WDR54 EVL NHEJ1 ARHGAP4 CTDSPL HCFC1 PRKG1 SLC30A1 ARNT2 KMT2C CHCHD3 ELK3 GREM2 ANKRD1 LARGE1 ZBTB20 RSU1 IL21R CFAP92 DENND6B FAM162A AHI1 HSDL2 HNF4G ERBIN ARB2A TRAK1 GAREM2 NR1I3 MLLT6 CDRT4 TNNI3 SEPTIN11 NDST4 PER3 MEGF11 BCAS3 ADGRL1 HERC6 ARAP3 SLC17A4 SUPT3H RHPN1 STRBP TGM2 ZCCHC24 ATXN7L2 FLNB LIN28B AK7 CRACD CFDP1 TMEM94 MED12 SMN2 SYT11 JUN BCORL1 ARAF COMMD1 EI24 WDR35 EYA1 MEPCE JAG2 SUCLA2 LPP RPF2 OPLAH ACOT7 SCAMP4 SLC4A5 GLG1 TPCN1 KCNT2 BSCL2 DIP2C IGFBP4 ZDHHC11 PACRG R3HDM1 DPF2 LRRC41 TAS2R50 DTNB AFF3 MAP4K2 ALDH4A1 ADCY3 XYLT1 ADAMTS3 PLXDC2 TMEM266 TIAM1 MAN2B2 BTRC TONSL IMMP2L IL11 ITGA10 LPCAT1 BMP1 FBN1 SPIDR TBC1D24 PEPD SIGIRR CLSPN TOP3B FAM204A MCU RASA3 EMILIN2 SNAI1 INPP4B EPHA7 YTHDF1 TTLL11 FMNL2 RPGRIP1L PRPF8 PTCHD4 CCDC13 TGFB2 AEN ABCA12 ARL4A APP VIM PTPRD CAPN5 DHRS2 FAXC KLF10 PROSER2 IL23A NOL4L BCL9L NOP14 ADAMTS6 CPNE1 SMAD7 SPRR2F TSKU HS3ST5 HS3ST3A1 DOCK9 HNRNPC LGALS9 ALAS2 PARD3B FLRT3 CPAMD8 SETBP1 MAPK15 DNAI3 DOK3 LTBP1 BMERB1 N4BP3 RIPOR1 ANKMY2 CD2AP KLK6 RCSD1 GALNT13 PHLDA3 NGFR ARHGEF10 CRACR2B CAPZB KCNH3 KIF2A MCCC1 ADGRL2 ITGA5 PGAP6 SPSB4 CNTN1 LOX BCL11A BAG1 DTX4 PRSS8 CMSS1 SERPINI1 PPP2R5C UNC13A UBXN1 SYTL5 SLC7A2 CADM1 RCN2 NCOA3 SOX9 PDZD2 ZNF280C PTPRF ANXA2 CDC42BPG PRG2 ZFYVE28 SYT16 ADAMTS1 ADGRB3 STX1A SRF TMEM259 CTSB MAST2 RGL2 PLCD3 POU5F2 COL18A1 FZR1 STXBP4 PRRT2 MTFR1L ZDHHC12 MAML2 ADK HR BCO2 AKR1C2 RIMKLA BMPR2 SEPTIN4 ADM5 PRKCA TEAD2 C9orf85 MAPK11 TBC1D4 AMBN LDB1 GPR83 CRADD PPP2R2C LCORL HMCN1 CLEC2D AKR1C1 TBC1D5 ADARB1 EGFLAM FAM114A2 CFAP53 RBBP8NL AFG2A TRAPPC1 ABI3BP IL15 CNOT8 LGALS1 CRTC1 PROS1 INHBE ARG1 FOXP2 YAP1 HMGA1 CCDC146 GXYLT1 RBM43 PCNP STX8 ALCAM PRMT2IP RAP1B ARHGAP31 TAS2R14 RCL1 GPR183 NRCAM BMS1 PFKFB4 FAM169A NBAS RNH1 CACNA1C PPM1E KIF27 PPP3CA MYBBP1A MYRF CGNL1 DIAPH3 NR4A1 SLC5A12 RAB27B GALNT16 IRF9 FUS ADAM22 TBCK RAB36 EPB42 SLC38A4 ZDHHC14 NRSN2 NFIA MRFAP1L1 RXRB MX2 PARD3 XXYLT1 ZNF205 GBP2 PDXK PRR5 ABCA3 GAL3ST4 AGPAT1 OXTR STON1-GTF2A1L MAPT LRRC73 HIBADH COL17A1 LIN52 EIF4G2 TSPAN5 CRTC3 FNDC3B TMEM263 FGFBP2 SLC16A10 CDKN1C ATF6B RHBDD2 PEX14 UBE2V2 PRMT1 RGS5 PSPC1 PCBP2 RAB31 PDSS2 MBNL3 PPM1L TBC1D16 THRB PBX3 CREB5 TP53 TBC1D9 ST7 WIZ IRAK2 NXF2 ZSWIM6 MLLT3 GNGT1 RHBDF1 ZNF518B CNN1 JAG1 CYP2E1 GSPT1 RNGTT RSRC1 CCDC138 SREBF2 GTF3C4 SGF29 ELOVL6 PLOD3 ZNF385A MT-ND6 GPM6B DAG1 COLEC12 ADAMTS9 GLI2 TIMP3 CCDC177 CEP55 RAD50 PITPNM2 ENO2 CDH12 NUDT3 LDB2 BMPR1B BACE2 INPP5A NBEA TCF7 APOC1 DDX10 GRID2IP PCSK6 CLSTN1 CCR7 CDAN1 TMPO CHD9 DCTN4 SYS1 TBL1X SELENOP PPDPF RCC1 LRP5 CCN1 SLC4A7 ANKRD29 FAR2 DLEU7 NECTIN2 POLR2A MAP4 MIIP TVP23C-CDRT4 CCND3 FAM167A HMGB3 LUC7L2 IGF2BP2 PRMT5 RAI1 SLC16A2 SRPK2 EXOC4 CCSER1 ZNF777 COG5 DNM3 DPP10 TTLL1 IL27RA UNC5C ELOVL7 RPS6KA2 NECTIN4 FOXA1 IGSF1 ASRGL1 GLI3 MYO1D SH3RF3 MAK C4orf33 GABBR1 STOML1 TAFA2 SACK1H ACACA L1CAM CRPPA PLIN4 SRPK3 SLCO4A1 HMGA2 CAP2 ZBTB4 PLCB1 HOXA2 MCF2L RUNX1T1 RECQL4 PEAK1 TMEM265 PDE1B PCOLCE MTHFD1L PAM ZFP36L1 HDAC4 ANKRD37 CEACAM19 DENND1A HK2 RAB39B MRPS23 NID1 DNAJB2 BCKDHB MAPK4 ZNF488 ADAM11 PRKCB FAM219A ZNF467 SLC12A7 PTPRS ZNF704 RGS17 MYH14 AQP1 CACNA2D2 FER NAT10 CAMK1D MIDN MEIS1 PLAC8 PTCH2 ATP2A1 CAMKMT SLCO5A1 SLC44A2 XCL1 PLEKHN1 PRODH PPFIA2 ERCC2 WIPF1 LYPD6 PITPNC1 TMEM117 ATOSB PCNA CEACAM1 PRKD1 CCDC47 FCHSD1 GNG7 FYN POLA1 ABAT AGAP1 ARHGAP18 TEC PTPN9 OLA1 GLIS1 CEP290 PRKACB BTG2 SGSH MAOA ADRA2C NUP210 ABHD2 GCC2 CYP19A1 RPL31 DDX21 NHS RORB SLC2A13 ACSL3 WSB1 TAC3 PRR14 NPTX1 MICALL2 A4GALT LZIC SPOCK3 ST6GALNAC2 TGFB1 DIP2A SHC2 REEP2 STS VAPB PLEKHG2 COL25A1 ITGA8 ACSM2B EPHA2 INPPL1 FIGN IGF1R UBASH3B RBM14 NINJ1 MLYCD SEMA3C CGA RBPMS2 TIMP1 GPR146 LRRFIP1 SULF1 CLMP GAL3ST2 INPP4A DNAJB4 NOTUM SORBS3 PRPF40B ENTREP2 TMCC1 PTPRU ATG16L2 SYP TTLL3 PI4K2B NAA50 AMIGO1 GNB1L MMP16 CLCN7 SLC38A2 IGDCC3 NRF1 ETFDH STARD13 ULBP1 AP3B1 TPRA1 OSBPL5 PBX1 SHANK2 CC2D2A FYB1 ABCF2 PPARD ZNF536 PTAFR GPR20 PDE11A COL2A1 STARD3 PIDD1 SAMD4A CDK9 MT1M FERMT1 PACSIN1 NEMF TMOD2 ID3 MRTFB UBE2H ADRM1 MIF SCAMP5 ADAM8 CHRM4 TMEM273 ZNF703 INSR MSH4 FAM178B FLCN RHOQ IER5L SARNP ARL15 CSF3R ROGDI SMPD3 PLEKHM2 NAV2 PCDH1 MRPL49 MST1 ANKMY1 SORBS1 GDA ADAMTS2 DGKH CCND2 MSX2 TNFRSF12A TBCD UNK GPC5 NR2F1 BCKDK CALB1 CALU ABCA2 SKIL MMP15 AIF1L SMIM38 PTPRM LRP12 HAL ALPK1 UGT2B10 SLC25A21 ABTB3 PRKAB1 NCOR2 LEPR SPTLC1 SNRPD1 ELF3 TUBB2B PTK2 RUSC2 LRCH4 RABGAP1L ZNF106 SLC35F1 TGM4 RASGEF1C AP2A1 TENM3 APOBEC3H SMYD3 IARS1 ADD3 CDKAL1 JADE3 FZD4 DENND5A FAM13A CSRP2 EIF6 ABR FAM171A1 HPCAL1 PIP4P2 TKTL1 TAGLN2 ONECUT2 RPAP2 TNFRSF21 RTL10 SPAG4 UQCRB DEPP1 DTNA ZRANB2 DAP SRRM3 ZNF512 RBM38 ATXN7L1 WDR43 SLC7A7 PTPRN2 FMR1 THEM6 FAM241A SAXO4 LMOD1 COMMD10 SBF2 ULK1 SSB ZNF768 LTBP4 LONP2 COL4A2 ATG2A BTBD19 LAMC1 COL26A1 MTSS2 CENPI AKT3 TTC7B TXLNG FXYD6-FXYD2 ATF7-NPFF FBRS CLSTN3 NOTCH3 PCSK5 NGEF SLC38A12 ACTN4 MYT1 CCDC82 RRM2B EPHA4 VTI1A DCHS2 CCDC3 IGFBP1 RALGDS SMOC1 NPM1 CFAP97 ATXN2L BICC1 HAGHL SLC6A9 PSTPIP2 PHPT1 TPM1 SCART1 SEMA7A EDNRB EPHA6 RNF157 DACH1 IQCE ZNF497 PIP4K2A FRY TEX15 PGM1 SEPTIN12 SP6 CPE TENT5C MOXD1 NME1 PTPRH SLC39A10 ERMAP SYNPO GRK5 DUSP1 ANKRD52 PDZK1 COA7 SHLD2 TNFSF4 DAPK1 TMEM222 RALGPS1 VPS45 THRA MAPK13 CENPP RASAL1 TMEM178B PLEKHH3 PRTFDC1 NUCLEOLIN PACSIN2 AK4 ANXA1 HSF1 PKNOX2 DPYD SNTB2 ARK2C SCUBE1 XKRX FNDC5 KIF26B FOCAD TFR2 LRPPRC CHRM3 ANK3 SLC25A6 THUMPD3 RBM12 APOH PLAT RAPGEF3 EFNA5 UST RIN2 KLF15 FGFR1 COLQ NDUFAF2 HMOX1 PSAP MAN2A2 ZSWIM8 GPHN KPNB1 WFIKKN2 TSPAN9 LPCAT4 HMMR PRR11 ACSL4 ZCCHC12 KIFC3 FOXO1 CACNA2D3 CACNA2D1 SLC1A1 LIF CNNM2 LOXL2 ACSF2 FURIN CACNB2 LYRM4 UNC5CL LRP8 RASSF5 CRIP2 SKAP2 SAMD4B RNPC3 CACNB4 MYADM SH3PXD2A COL12A1 CWC27 RAP1GAP DIAPH2 STOX1 NKD1 AHRR RNF217 MAGI1 ARRDC4 FSTL1 DISC1 ZNF587 PRPF19 EEF1D SCG3 LAMP3 ATXN1 NSRP1 CLPTM1 ERBB3 GOLGA4 EYA4 VPS13B TMTC2 PGBD5 PUM3 SORCS1 SLC27A2 RRP12 TMC4 SDCCAG8 PFKP MKNK2 DCHS1 GNAQ POLR3C MXD3 RAB3IL1 RUSF1 PTPN3 CAPRIN1 MGRN1 GALNT12 SLC2A3 ARHGAP23 IPO7 C1GALT1 NCOA5 FAXDC2 MICU1 ZNF470 RPLP0 UBE2E2 PTK7 TROAP ATF3 RGS7 MAD2L1 LBH KCNB2 PIGT ARSB MTA2 FOXH1 AIG1 MRTFA UTRN LRGUK ZNHIT1 OTOA DOK6 DPF3 GRID1 TRIM8 POLH MLLT11 NOTCH1 MAST4 CABCOCO1 HOOK3 ATP2A3 NPNT BACH2 MPZ PRKAR2B CBLL1 CSF1 POLR3G ZG16B EPAS1 EIF3A SLC30A3 PHLDB2 HDAC5 MIB1 DSC3 ZNF92 VAC14 SP2 OPHN1 RASGRF2 AFF2 SKA3 STAB1 GREB1L DNAJC6 PACS1 SEC24D HTR1D KLF7 MAN1C1 PHKB AGMO IL16 PDCD10 SLC12A3 DACT3 GNPNAT1 LEO1 MTIF2 IL17RD SMPD4 TCIRG1 PDGFD DNAJC21 COL4A5 RTN3 ASS1 TNNT1 PLAU SPRY4 ZNF581 NCMAP LTV1 CCDC24 LCLAT1 TEX14 SLC1A2 GABRB3 HOXB5 ADGRV1 DOCK1 ATP10D WNT4 NIBAN1 RPS23 BLNK SPATA18 TGIF2-RAB5IF FXYD6 SZT2 HSPG2 KLC3 MAPK1IP1L CCDC91 ANTXR2 ROR1 PRR36 ACER2 TFCP2L1 RAI14 NUTM2A ANXA13 GPC6 SDK1 CABYR ZNF423 ASTN1 SFPQ SLIT2 SUB1 VWF FBXO46 VPS35L EXOC6B ATXN10 GDPD5 FOXA3 SUGCT BNC2 PUS7 BRSK1 FDXR ITGA3 SAMD1 KRT8 GJB7 SIPA1L1 VPS53 SH3GL3 AGTR1 NUPR1 SLC28A1 COL4A6 CYP4V2 MAP3K12 SLC25A10 DPYSL5 ATP8B3 SFN PAQR8 DNAH3 GSTA1 CLEC16A SHISA4 RTN4RL2 PLLP HAP1 TARBP2 MANF CYP2S1 CHI3L1 PCSK9 TANC1 KAZN MBD6 GNAZ EXOC6 PSD3 UNC13C PALLD CADPS2 MT-ATP8 CMIP ERGIC1 LYN APOM GBE1 LRBA AKAP12 KLF12 G6PC1 PRR4 CDK19 HSD17B12 CCDC80 SH3BGRL CYP3A5 MACROD1 PLCL1 DNAH2 BICRAL CENPM MPHOSPH10 PITPNM1 PLXNB3 ACTA1 ARHGAP24 CORO6 UNC5B GGT1 CACNG4 CDC20 PLCE1 TNIP3 ALDH2 PTPRK PRRC2A RBFOX2 CFAP54 ERF PIEZO1 TOMM34 PRR5-ARHGAP8 ZBTB37 RNF125 RAB37 INKA2 KMT2D ITPR2 ZCCHC7 NTN1 PCDH9 ZC3H12B ACTG1 NAGPA SVIL UCKL1 LDLRAD1 SLC39A11 ABHD4 GALNT10 MRPL1 RNASE1 LNX2 MTMR11 ZNF425 LMBR1L FSD1 PTPRA PEMT INPP5E SMG5 POFUT1 PYCR1 GPATCH2 RAB40B ANO6 RASGRP1 UBLCP1 LRP10 PTPRG LAMA5 GLDN DOCK4
